Source: Rummagene, which extracts columns of genes from supplementary tables. Genes are given as human symbols even where the study used another organism, and not in the table's order.

Genes (5): TPH1, AANAT, ASMT, DDC, GAPDH
Column: biomedicines-13-01588.nxml-Table_1-Gene

Paper: PMC12292598
